Paper: PMC9758102
Gene lists read by software from the paper's tables and supplementary files (Rummagene). Names were converted to human gene symbols, whatever the organism studied; row order is not kept.

Column: 12035_2022_3057_MOESM2_ESM.docx-0-Gene
Caption: total RNA with the High-Capacity cDNA Reverse Transcription Kit (Life Technologies, US) on a **2**  Supplementary file2 (DOCX 22 KB)
Genes (8): PSMB8, PKM, VIM, ACTB, GFAP, SLC2A1, B2M, IL6
